Paper: PMC6341161
Gene lists read by software from the paper's tables and supplementary files (Rummagene). Names were converted to human gene symbols, whatever the organism studied; row order is not kept.

Column: FSN3-7-44-s001.docx-0-CYP_isoenzymes
Caption: autosampler stability (>95%) up to 48 hr. Positive controls (see Supporting Information data, Table **S1**)  Click here for additional data file
Genes (6): CYP2C8 CYP2D6 CYP2C9 CYP2A6 CYP2B6 CYP1A2
